Gene lists read by software from the paper's tables and supplementary files (Rummagene). Names were converted to human gene symbols, whatever the organism studied; row order is not kept.

Genes (9): ADIPOR1, BNIP3L, LAT2, LGALS1, MEF2A, SH2D3C, SLC25A39, SNCA, UHRF1
Column: v1.xml-Table_4-Gene; v1.xml-Table_5-Protein; Table3.xlsx-Protein_sequence_info-Gene

Genes (5): ADIPOR1, SH2D3C, SLC25A39, SNCA, UHRF1
Column: v1.xml-Table_6-Gene

Genes (18): ALAS2, BPGM, CD2, CD3D, CD3E, CD79A, CD79B, EPB42, GYPA, HBA1, HBA2, HBB, LYZ, MPO, RHCE, S100A8, S100A9, SLC4A1
Column: Table1.docx-0-Gene

Genes (97): A2M, ACSL6, ADAMTS1, ADGRG6, ADIPOR1, ALAS2, ANO8, B3GNT7, BNIP3L, BPGM, C3orf80, C8orf82, CA1, CAPS, CCDC126, CCDC175, CD96, COL6A5, CRHBP, CXCL2, DGAT1, DMTN, DNM3, DNTT, EGFL7, EPB41, EPB42, EREG, FAXDC2, FOLH1, FOXI3, FUT2, FYB1, GNB3, GPR65, GRB10, GYPA, HBB, HEPACAM2, HLF, IFI27, IFI44L, IFIT1B, IFIT2, IGLL1, INSL6, IRF4, IRF7, ITLN1, LAT2, LGALS1, LTB, MARVELD1, MEF2A, MEPCE, MS4A1, MSRB3, MYCT1, NAT14, OSBP2, PF4, PGAP4, PHOSPHO1, PKIG, PPP1R9A, PTMS, RAG2, RHCE, RPP14, RTL8B, RYR3, SELP, SFMBT2, SH2D3C, SIN3B, SLC1A6, SLC25A39, SLC2A14, SLC4A1, SMPD3, SNCA, SPATC1L, STK36, TENT5C, THEM5, TLCD3B, TMCC2, TNFRSF14, TRAF4, TRIM58, TRPM4, TTLL12, UBASH3B, UHRF1, ZNF385D, ZNF44, ZNF708
Column: Table2.xlsx-Significant_DEGs-GeneSymbol

Genes (13): ADIPOR1, BNIP3L, IFI27, IFIT1B, IFIT2, IRF7, LAT2, LGALS1, MEF2A, SH2D3C, SLC25A39, SNCA, UHRF1
Column: Table2.xlsx-Key_genes-GeneSymbol

Paper: PMC13593780
